Gene lists read by software from the paper's tables and supplementary files (Rummagene). Names were converted to human gene symbols, whatever the organism studied; row order is not kept.

Genes (202): ABRACL ADA ADIRF AFAP1L1 AFAP1L2 AFG1L AGPAT4 ALS2 AMPH ANKS6 ANXA8 AP2M1 ARFIP1 ASPH BBS4 BCAS2 BCL11A BMP7 BRD9 BRSK2 C18orf21 C4orf33 CALD1 CALML6 CARS1 CAVIN3 CAVIN4 CBFB CBR3 CCDC12 CCDC134 CDKN2D CENPN CHMP3 COG3 CROT CSNK1E CSTA CSTF2 CSTF2T CT47A1 CTTNBP2NL CYB5B CYGB DAPK3 DBNDD1 DCTPP1 DEMA1 DENND1B DGKB DKK3 DNAAF11 DNAJB4 DPH6 DRAP1 DUX3 E2F6 EIF4A2 EIF4EBP3 EYA1 FAM177A1 FAM216B FBXW12 FERMT1 FKBP3 GADD45G GAMT GARIN5B GAS2L1 GFOD1 GINM1 GNB1L GNMT GOLPH3L GPSM3 HAAO HDGFL1 HIPK1 HMGN4 HPD HSDL2 HSPA2 ID3 IL1RN ILRUN ISG15 KIAA1191 KLK11 KRT9 LASP1 LAT LIMS1 LRATD1 LUC7L LYSMD2 MAGEA4 MAP2K2 MBNL2 MCM2 MGLL MOGAT2 MPPE1 MPST MPV17L2 MVP MZB1 NCAPH2 NDP NECAP1 NEDD4L NEU4 NFE2L2 NFS1 NOAZFP NOL3 NOL6 NRCAM PAFAH1B2 PAGE1 PAIP2 PCP4L1 PCSK1 PDE1B PDE4DIP PDIA6 PDP2 PEX19 PIGM PKNOX2 PLCD4 PLIN2 POLR2F PPFIA4 PPP1R12A PPP1R7 PPRC1 PRR16 PRRC2B PSMA6 PSMD4 PTPRR RBM12 RBMS3 RBPJ RCAN3 RD3 RGP1 RGS16 RPS21 RPS7 RTN3 RUVBL1 SBSN SET SH3BP1 SH3D19 SHCBP1L SHD SHTN1 SLC4A1AP SNX17 SP110 SPACA7 SPDEF SRSF11 STAM STK39 STN1 SULT1C2 SULT4A1 SYTL2 TAB1 TAX1BP1 TBCE TBXAS1 TGM4 TIAL1 TLE1 TMEM182 TMOD2 TPD52L2 TPGS2 TPI1 TPK1 TSSK1B UBE2V2 UNC119 USP15 VEGFB WBP11 WDFY2 WDR18 WWP1 XAGE2 YJU2 YJU2B YWHAH ZBTB21 ZC3H10 ZNF207 ZNF225 ZYX
Column: 12967_2018_1452_MOESM6_ESM.xlsx-Filtered_-_PD-1_-_Toxicity-Name

Genes (1141): A1CF ABI3 ABLIM1 ACAA1 ACO2 ACP3 ACR ACSM3 ACSS1 ACTL6B ADAD1 ADAM15 ADAM2 ADAMTSL1 ADD1 ADGRF5 ADO ADRA1A ADRB3 AEBP1 AGL AIMP1 AIRIM AKAP5 AKR1C8 AKT2 AKTIP ALDH1L1 ALK ALKBH2 AMD1 AMOTL1 ANG ANGPT1 ANGPT4 ANXA2 AP1M2 AP3D1 AP3M1 APCS APLN APOBEC3H APP ARB2A ARFGAP1 ARFGAP2 ARHGAP17 ARHGDIB ARHGEF4 ARL4C ARRDC4 ARSG ASCC2 ASCC3 ASIC2 ASNSD1 ASPH ASPSCR1 ATAD3A ATAD5 ATG4A ATOSB ATP1A3 ATP5F1C ATP6V0A1 ATP6V0E1 ATP6V1E2 ATP6V1H AURKAIP1 B3GALT1 B3GNT4 BABAM1 BAIAP2 BAIAP2L2 BARX1 BATF BATF3 BBS7 BCAS2 BCL2L2 BCL7C BEND2 BEND5 BHLHA9 BICRA BIRC3 BIRC7 BKGD BLVRA BMERB1 BMP7 BOLA1 BPIFA2 BRCC3 BRD3 BRD4 BRINP1 BRIX1 BRME1 BSCL2 BUB3 BUD31 C11orf65 C11orf87 C1QC C1QTNF2 C1S C4orf36 C5AR2 C7orf33 C8orf76 CACNB1 CACNG6 CALB2 CALCOCO1 CAMK2B CAMK4 CAMTA1 CANT1 CAPN5 CARM1 CASQ2 CCBE1 CCDC110 CCDC191 CCDC57 CCDC7 CCDC70 CCDC74A CCL28 CCL5 CCND2 CCR9 CCSER2 CD109 CD58 CD79B CD83 CDC23 CDC37 CDC42 CDH13 CDH15 CDH18 CDH19 CDK9 CELA3A CENPL CENPT CENPU CEP104 CEP85 CEP89 CFAP410 CFAP68 CFAP97 CFHR5 CGGBP1 CHCHD10 CHD2 CHI3L1 CHLSN CHRD CHST12 CHST8 CHURC1-FNTB CIB3 CIMAP2 CIRSR CISD1 CKB CKLF CLCA1 CLCN4 CLCN5 CLCNKA CLEC3A CLEC7A CLIC2 CLK2 CLP1 CLSTN3 CMTM2 CMTM3 CMTR1 CNBD1 CNEP1R1 CNPPD1 CNPY3 COASY COL4A3 COL9A3 COLEC11 COLEC12 COLGALT1 COMMD10 COPS7A COPZ2 CORO2A COTL1 CPEB2 CPNE4 CPNE7 CPVL CPXM2 CRAT CREB3L1 CREBL2 CRELD2 CRP CRTAM CRYGN CSAG1 CSN2 CST2 CTAGE1 CTBP1 CTDSP2 CTF1 CTNS CTSO CUL9 CUTA CXCL16 CYBB CYBRD1 CYP4Z1 CYSTM1 DAND5 DAO DCUN1D3 DDIAS DDRGK1 DDX20 DDX4 DDX6 DEDD DEFA5 DEFB110 DEFB112 DENND1B DFFA DHX8 DIMT1 DIPK1B DIS3 DLX4 DMC1 DMRTA1 DMTN DNAJC19 DNTTIP1 DORIP1 DPP3 DPP9 DPY30 DRC11 DUS3L DUSP26 DUX3 DVL3 E2F4 EBF1 EDA2R EEPD1 EFEMP1 EHD2 EIF1AX EIF2S2 ELF1 ELK4 ELMOD3 ELOF1 ELP5 EMC8 EME1 ENSA ENTREP3 EPB41L1 EPB41L2 EPB41L3 EPCIP EPHB2 EPHB6 EPS8L2 ERBIN ERCC5 ERICH2 ERICH6 ERVMER34-1 ESAM ETFRF1 EVI5L EWSR1 EXOG F13A1 FABP3 FADS2 FAF1 FAIM FAM107B FAM180A FAM222B FAM3A FAM76B FAM9C FAS FBXL2 FBXL3 FBXO22 FBXW2 FCER1A FDCSP FEN1 FERD3L FEZF1 FGF12 FGF19 FGFBP1 FGFBP2 FHL5 FIBIN FILIP1 FIP1L1 FITM1 FKBP8 FLII FLNB FLT4 FMO3 FNDC11 FNIP1 FOLR1 FOLR3 FOSL1 FOXB1 FOXC2 FOXP2 FOXRED2 FPR1 FRS3 FSAF1 FSIP1 FSTL3 FTMT FUCA1 FZD4 FZD7 GABRG1 GAGE10 GALM GALNT10 GALNT17 GAMT GARIN5A GAS7 GATA6 GBA3 GBP4 GCGR GCLM GDF11 GDI1 GET3 GGPS1 GH2 GIGYF2 GINM1 GINS4 GIP GK3 GLIPR2 GLT1D1 GLT6D1 GLYR1 GMCL1 GMDS GNAS GNLY GOLGA4 GORAB GOSR2 GPA33 GPATCH1 GPATCH4 GPD1 GPHA2 GPR155 GPR34 GPR84 GRHL2 GRK1 GRK6 GRPEL1 GRXCR1 GSTA4 GTF2H1 GTF2H2C GTF2IRD2 GTF3C2 GTF3C3 GTPBP3 GUCY2C GYG2 GYPA H1-0 H1-1 H1-10 H1-8 H3C1 HAAO HACE1 HAGHL HDAC11 HDAC7 HDHD2 HELLS HESX1 HHEX HHIPL2 HINT3 HIPK3 HK3 HLA-DOB HMGA1 HMGN2 HMX1 HMX2 HNRNPAB HNRNPK HNRNPUL1 HOPX HOXA1 HOXA3 HOXA7 HOXB7 HOXC13 HOXC6 HOXD1 HP1BP3 HPN HR HSBP1 HSD11B1L HSPA12A HSPA6 HSPB3 HSPB6 HYOU1 IARS2 ICAM4 IFNL3 IFT22 IGFL2 IGIP IGL IGSF21 IGSF8 IL11 IL12A IL15RA IL16 IL17C IL18 IL1R2 IL2 IL36B IL4R ING1 ING4 INKA1 INPP5F INS-IGF2 INSL5 INTS3 IPO11 IPO13 IRAK4 IRF1 IRF6 IRS4 IRX3 ISM2 ISYNA1 ITPKC JAM3 JPT1 JUP KARS1 KAT7 KBTBD4 KCND3 KCNIP3 KCNK12 KCNK16 KCNQ5 KCTD18 KDM4D KIF3B KIF3C KIF6 KIR2DS5 KISS1 KLF1 KLF17 KLHL14 KLK14 KLRC1 KRT12 KRT34 KRT40 KRT6B KRTAP10-5 KRTAP3-2 KRTAP4-5 KRTAP5-2 KRTAP5-4 KRTAP5-8 KRTAP6-2 KRTAP9-8 LACRT LAIR2 LAMP2 LAPTM5 LARGE2 LARP1 LARP1B LARP4 LASP1 LBHD1 LCA5L LCE1D LDHC LGALS14 LGALS9 LHPP LIG1 LIG3 LIPC LIPT1 LMLN LMNTD1 LMX1B LOX LPCAT3 LRRC32 LRRC46 LRRC61 LRRK1 LRRTM3 LSMEM1 LSMEM2 LTB LYPD3 LYSMD4 LZTS1 M6PR MACROD1 MACROH2A1 MAFG MAGEA2 MAGEB3 MAGEC2 MAGEF1 MAGEL2 MAL MAP4K5 MAP9 MAPK10 MAPK13 MAPK8IP2 MARCHF8 MARCKS MARCO MARK4 MAS1 MASP1 MBD1 MBD3L1 MBIP MDFI ME3 MED18 MED24 MED30 METTL6 MFAP3L MFGE8 MFSD12 MICA MINDY1 MIS18BP1 MKNK2 MLF1 MLKL MLXIPL MNT MOB1A MOB4 MORN2 MOV10 MPHOSPH6 MPI MPO MPV17L2 MRAP MRE11 MRFAP1L1 MRGPRX3 MRPL14 MRPL30 MRPL50 MRPL52 MRPS18A MRPS34 MT1X MTDH MTG1 MTHFD2L MUCL1 MUCL3 MYB MYBBP1A MYL5 MYOG MYT1 NCAN NCOA2 NCS1 NDFIP1 NDP NDUFA11 NDUFA2 NDUFV3 NEDD8 NELL1 NENF NF2 NFAT5 NFKBIA NFYC NGB NHERF4 NICN1 NKRF NKX6-1 NLGN4X NLN NLRP2 NME8 NOP58 NPTX1 NR2E1 NR2F2 NR3C1 NR5A2 NRN1L NSD2 NSF NT5DC1 NTAN1 NUDCD1 NUMBL NUP42 NUP85 NUSAP1 NVL NXPH3 NXPH4 NXT2 OCEL1 OCIAD1 ODR4 OGFRL1 OGG1 OIT3 OLA1 OLFM4 OR10G9 OR10Z1 OR11A1 OR3A1 OR4K13 OR52N4 OR52W1 OR6C1 P2RX5 P2RX7 P2RY4 PABIR3 PAQR3 PARN PARP15 PCDH10 PCDHA2 PCDHAC2 PCDHGA11 PCDHGA2 PCGF2 PCYT2 PDCD4 PDK1 PDLIM5 PDS5B PEX1 PEX11A PGBD3 PGM2 PGS1 PHACTR2 PHETA2 PHYHD1 PIGO PIGQ PIH1D1 PIK3R6 PIKFYVE PIM3 PKN2 PLA2G2E PLAAT4 PLAGL1 PLEKHO1 PLGRKT PLIN3 PLOD3 PLP2 PLPP7 PLXNC1 PMAIP1 PMVK PNN PNPLA3 POFUT2 POLB POLD3 POLDIP2 POLR1E POLR2C POLR3G POMC PPFIA4 PPHLN1 PPIA PPM1N PPP1R12A PPP1R1A PPP1R2B PPP2CB PPP3R2 PPP6C PRAC1 PRDX2 PRICKLE3 PRIM1 PRKCH PRMT8 PROCA1 PRP4K PRPF31 PRR22 PRR7 PRUNE2 PSAT1 PSD3 PSG1 PSMB1 PSMB4 PSMB6 PSME1 PTGER3 PTGES2 PTGR3 PTPA PTPN20 PTPN23 PTPRD PTX3 PTX4 PUF60 PVALB PXDN PYCR1 PYGB PYURF RAB26 RAB3C RAB40A RAB40B RAB6C RAB8A RABEP2 RAG2 RAMAC RAP1GDS1 RAPH1 RASGEF1A RBBP4 RBM19 RBM34 RBP4 RBPJL RBPMS RCAN2 RCAN3 REDIC1 REEP2 REEP3 REL RELT RET RETNLB REX1BD RFX4 RGL4 RGMA RGN RGR RGS10 RGS12 RGS17 RGS3 RHOXF1 RIMOC1 RIPK1 RIPK2 RNASE3 RND3 RNF123 RNF215 RNF34 RNF38 RNFT1 ROBO3 RPH3AL RPL14 RPL18A RPL26 RPL35 RPL37A RPS14 RPS19BP1 RPS26 RRP1 RTN4 RTN4IP1 RTTN RUNX1T1 RXFP3 RYBP S100A1 S100A7A S100A8 S1PR4 S1PR5 SAMD1 SAMD4A SAP130 SAP30 SART1 SASH3 SASS6 SCRG1 SDHD SEC23B SEC23IP SENP2 SENP6 SERBP1 SERPINA3 SERPINA4 SETD4 SETDB1 SF1 SFXN1 SGK3 SGO2 SH2D4A SH3BP2 SH3D19 SH3GLB1 SHANK2 SHTN1 SIN3A SIRT6 SLC22A8 SLC25A26 SLC2A8 SLC30A5 SLC30A6 SLC31A1 SLC38A5 SLC39A3 SLC40A1 SLC41A1 SLC44A3 SLC45A3 SLC46A3 SLC47A1 SLC49A3 SLC52A3 SLC5A7 SLC7A10 SLC7A9 SLFNL1 SLX1A SMAD6 SMNDC1 SMS SNCAIP SNCB SNRNP27 SNX19 SNX7 SNX9 SOHLH1 SORBS3 SORD SOX10 SPAG6 SPANXA1 SPANXB1 SPATA20 SPATA6L SPDYE1 SPMAP2 SPOPL SPRY2 SRCIN1 SRGAP1 SRMS SRPK2 SRPRA SS18L1 ST3GAL6 STARD10 STAT5A STAU1 STAU2 STIP1 STK17B STK3 STK39 STN1 STON1 STOX1 STT3A STX11 STX16 STX3 SULT1A1 SULT1B1 SULT2A1 SUMO1 SUSD6 SVBP SYAP1 SZRD1 TADA2A TADA2B TAF1A TAF9B TARBP2 TAS2R13 TAS2R14 TAS2R45 TBC1D7 TBCD TBCE TBK1 TBL2 TBX3 TBXAS1 TCAP TCEAL6 TCERG1L TCF7L1 TCL1A TCN2 TCP1 TDG TENT5D TFAP2A TFAP2B TFAP2C TGFB2 TGFBRAP1 TGIF2 THEM4 THOC3 THOC7 THRSP THUMPD2 TICAM2 TIPIN TIRAP TLR1 TLR9 TLX2 TMEM116 TMEM160 TMEM178A TMEM18 TMEM182 TMEM190 TMEM200A TMEM259 TMEM51 TMEM59 TMEM62 TMEM74 TMEM79 TMEM86B TMEM91 TMEM98 TMIE TMOD1 TMPRSS15 TMUB1 TNFRSF13C TNFRSF21 TNFRSF25 TOMM70 TP53TG3 TPD52L1 TPM2 TPP1 TPT1 TRAP1 TRAPPC14 TREX1 TREX2 TRIM10 TRIM33 TRIM71 TRMO TSFM TSLIG2 TSLIG3A TSPAN1 TSPYL6 TTC7B TTI2 TTLL9 TTR TUBA1B TUBA1C TUBB TWF1 TXLNA UBA1 UBA2 UBALD1 UBE2E1 UBE2E3 UBE2J2 UBE3B UGT3A1 UNC13D UQCR11 USP1 USP16 USP2 USP25 USP44 USP45 VAMP1 VARS1 VASH1 VASN VASP VCY VEGFC VEGFD VGLL4 VILL VKORC1 VRK1 VTA1 VWC2L VWCE WAS WASF3 WDR47 WDR77 WDR88 WDSUB1 WFDC11 WFDC12 WIPI2 WSB1 WWOX XAGE1A XCL1 XPO5 XRCC1 YBX1 YBX3 YIF1B YIPF5 YIPF6 YTHDF3 YWHAB YWHAQ YWHAZ ZBTB44 ZC3H7B ZC3HAV1L ZDHHC17 ZFP64 ZHX1-C8orf76 ZMYM3 ZMYM6 ZNF117 ZNF146 ZNF221 ZNF239 ZNF311 ZNF319 ZNF385A ZNF385B ZNF385D ZNF398 ZNF451 ZNF461 ZNF528 ZNF573 ZNF599 ZNF607 ZNF677 ZNF684 ZNF705D ZNF711 ZNF746 ZNF771 ZNF783 ZNF785 ZNF79 ZRANB2 ZSCAN5A ZXDA
Column: 12967_2018_1452_MOESM6_ESM.xlsx-Filtered_-_Combined_-_Toxicity-Name

Genes (40): AKR1C8 ARFRP1 ATP6V1C1 BET1 BIRC3 CEBPG CFH CLEC3A CNIH1 CTSB DHX16 ELF2 FKBP8 GGT6 GPS1 HIBCH HID1 HSPA1A IFI27L2 INPP5F IRF6 LARP7 NAALADL2 NDOR1 NDP NSD2 NUB1 OR2H1 OR2T4 OTUB1 PLD5 QKI ROPN1B RPUSD3 SLC35B2 SMC3 SORD TBCCD1 TMEM230 ZNF18
Column: 12967_2018_1452_MOESM6_ESM.xlsx-Curated_-_CTLA-4_-_Toxicity-Name

Genes (22): AP2M1 ARFIP1 BRD9 CAVIN4 CSTA DENND1B DKK3 FAM216B HMGN4 IL1RN ILRUN LAT MBNL2 MVP NCAPH2 NECAP1 NRCAM PAFAH1B2 PKNOX2 RGS16 TLE1 ZBTB21
Column: 12967_2018_1452_MOESM6_ESM.xlsx-Curated_-_PD-1_-_Toxicity-Name

Genes (511): ACP3 ACTL6B ADAD1 ADAM2 ADO AEBP1 AIRIM AKAP5 AKR1C8 AKT2 AKTIP ALDH1L1 AP1M2 AP3M1 APCS APLN ARFGAP1 ARHGAP17 ARHGEF4 ARRDC4 ASCC2 ASIC2 ATAD5 ATP6V0A1 ATP6V0E1 ATP6V1E2 B3GALT1 BABAM1 BAIAP2 BAIAP2L2 BCL7C BICRA BIRC3 BMERB1 BOLA1 BPIFA2 BRD3 C1S C4orf36 C5AR2 C8orf76 CACNB1 CALCOCO1 CAMK4 CASQ2 CCBE1 CCDC7 CCDC70 CCDC74A CCR9 CD79B CD83 CDC37 CENPT CEP89 CFAP68 CFHR5 CHD2 CHI3L1 CHLSN CHST12 CIB3 CIMAP2 CISD1 CKLF CLCA1 CLCN4 CLCNKA CLEC3A CLEC7A CLIC2 CLK2 CLSTN3 CMTM2 CNPY3 COLEC11 COLEC12 CORO2A COTL1 CPNE4 CRAT CREB3L1 CREBL2 CRELD2 CRTAM CTBP1 CTDSP2 CYBB CYBRD1 CYSTM1 DAO DCUN1D3 DDIAS DEDD DEFA5 DIMT1 DIPK1B DIS3 DMC1 DNTTIP1 DPY30 DUS3L EDA2R EEPD1 ELF1 ELMOD3 ELOF1 ENSA EPB41L2 EPB41L3 EPHB6 ERCC5 ERVMER34-1 EWSR1 EXOG FAM180A FAM222B FAM3A FAM76B FAM9C FAS FBXL2 FBXL3 FBXW2 FEZF1 FGF12 FGFBP1 FIBIN FILIP1 FLII FLT4 FNDC11 FOLR3 FOXC2 FOXP2 FPR1 FRS3 FSIP1 FSTL3 FZD4 GABRG1 GAS7 GBP4 GCGR GDF11 GET3 GGPS1 GIP GLT1D1 GLYR1 GNAS GPATCH4 GPD1 GPR84 GRK6 GRPEL1 GRXCR1 GSTA4 GTPBP3 GYG2 H1-0 H1-1 H1-10 H1-8 HELLS HESX1 HINT3 HIPK3 HLA-DOB HMGA1 HMGN2 HNRNPUL1 HOPX HOXA1 HOXC13 HOXC6 HP1BP3 HPN HR HSPB3 HYOU1 ICAM4 IFNL3 IFT22 IGSF21 IGSF8 IL11 IL16 IL1R2 IL2 ING1 INPP5F INS-IGF2 IPO13 IRAK4 IRF1 IRS4 ISYNA1 ITPKC JAM3 JUP KARS1 KAT7 KCNK12 KCNK16 KDM4D KISS1 KLHL14 KRTAP5-2 KRTAP5-4 KRTAP6-2 LAIR2 LAMP2 LAPTM5 LARGE2 LARP1 LCE1D LHPP LIG3 LIPC LMX1B LPCAT3 LRRC32 LRRC46 LRRTM3 LSMEM1 LYSMD4 LZTS1 M6PR MACROD1 MAGEL2 MAL MAP4K5 MAP9 MARCHF8 MARCKS MARCO MARK4 MAS1 MBD1 MBD3L1 MBIP ME3 MED24 MED30 MFAP3L MFSD12 MICA MINDY1 MIS18BP1 MKNK2 MLKL MLXIPL MOV10 MRAP MRFAP1L1 MRGPRX3 MRPL30 MRPL50 MRPS34 MT1X MTDH MTG1 MUCL1 MYB NDP NDUFA11 NDUFV3 NENF NF2 NFAT5 NICN1 NLGN4X NLRP2 NME8 NR2F2 NR3C1 NRN1L NSD2 NT5DC1 NUMBL NUP42 NUSAP1 NVL NXT2 OCIAD1 ODR4 OGFRL1 OIT3 OLA1 OR10G9 OR3A1 OR4K13 OR52W1 P2RX5 P2RY4 PABIR3 PAQR3 PARN PCDH10 PCDHGA2 PDLIM5 PDS5B PEX11A PGS1 PIGO PIGQ PIH1D1 PLAAT4 PLEKHO1 PLIN3 PLOD3 PLPP7 PLXNC1 POFUT2 POLDIP2 POLR2C PPFIA4 PPIA PPM1N PPP1R12A PPP1R1A PPP1R2B PPP3R2 PPP6C PRDX2 PRIM1 PRKCH PRMT8 PRP4K PRR22 PRR7 PSMB1 PTPA PTPN20 PTPN23 PTPRD PYCR1 PYGB PYURF RAB26 RAB3C RAB40B RAB8A RABEP2 RAG2 RASGEF1A RBBP4 RBM19 RBPMS RCAN2 REDIC1 REEP3 REL RET RETNLB RFX4 RGMA RGN RGR RGS10 RGS12 RGS3 RHOXF1 RIPK2 RNF38 ROBO3 RPH3AL RPL14 RPL18A RPL35 RPS19BP1 RRP1 RTN4 RTN4IP1 RYBP S100A8 S1PR4 S1PR5 SAMD1 SAMD4A SASH3 SCRG1 SENP2 SERPINA3 SF1 SFXN1 SH3GLB1 SIRT6 SLC22A8 SLC25A26 SLC2A8 SLC39A3 SLC40A1 SLC41A1 SLC45A3 SLC46A3 SLC52A3 SLC5A7 SLC7A10 SLC7A9 SLFNL1 SLX1A SMAD6 SMNDC1 SMS SNCB SNX19 SOX10 SPATA20 SPMAP2 SRPK2 SS18L1 ST3GAL6 STAT5A STAU1 STAU2 STIP1 STK3 STN1 STOX1 STT3A STX11 STX3 SULT1B1 SUMO1 SZRD1 TADA2B TARBP2 TAS2R45 TBC1D7 TBL2 TBX3 TCAP TCEAL6 TCF7L1 TCL1A TCP1 TDG TENT5D TFAP2A TFAP2B TFAP2C TGFB2 TGFBRAP1 THEM4 THRSP THUMPD2 TICAM2 TIRAP TMEM160 TMEM178A TMEM18 TMEM182 TMEM200A TMEM259 TMEM51 TMEM59 TMEM79 TMEM98 TMOD1 TMUB1 TNFRSF13C TNFRSF21 TNFRSF25 TPP1 TREX1 TRIM10 TRIM33 TSPAN1 TSPYL6 TTC7B TTI2 TUBB UBA1 UNC13D USP16 USP2 USP44 USP45 VEGFC VGLL4 VILL VTA1 VWC2L VWCE WASF3 WDR77 WFDC11 WIPI2 WWOX XCL1 XRCC1 YBX1 YBX3 YWHAB YWHAQ YWHAZ ZBTB44 ZHX1-C8orf76 ZMYM3 ZNF221 ZNF311 ZNF385B ZNF451 ZNF684 ZNF711 ZNF771 ZNF783 ZNF79 ZSCAN5A
Column: 12967_2018_1452_MOESM6_ESM.xlsx-Curated_-_Combined_-_Toxicity-Name

Genes (36): ACP3 ACTL6B AP2M1 CFH CHLSN DEDD DENND1B ELAVL3 FAM222B FAM9C FKBP2 GLRX3 GSTA4 HSFX1 ILRUN ING3 LMX1B NECAP1 NHSL2 NRCAM PEX19 PIH1D1 POLR2C PRMT8 PSMD4 RAB40B RCAN3 RPS6KB1 SLC25A26 SLC2A11 SORD STXBP5 SUMO1 TREX1 TUFM ZBTB21
Column: 12967_2018_1452_MOESM8_ESM.xlsx-Sheet1-Unnamed_0
Caption: regulation of immune cell activity and in autoimmune disorders (Fig. 3d–f, and Additional file **8**)  Additional file 8: Table S7. Functions of protein targets of treatment termination-associated antibodies. Functional analysis of protein targets for top 15 DE toxicity-associated antibodies for each of the anti-CTLA-4, anti-PD-1, and combination treatment groups. Associations of each antibody target with immune toxicity are given, based on literature findings

Paper: PMC5880088 (part 2 of 2)
